Paper: PMC12675275
Source: Rummagene, which extracts columns of genes from supplementary tables. Genes are given as human symbols even where the study used another organism, and not in the table's order.

Column: Table2.docx-0-Gene_Symbol
Genes (78): ABR ARMC9 ASB11 CA14 CABLES1 CAPN3 CHAC1 CIRBP CITED1 CLCN7 CRTAC1 CTNS CTSF CYGB EXOC3 FAM53B FLYWCH1 GAPDHS GPR143 GYPC HACL2 HDAC5 HSD17B14 HSPB2 HTR2B LGI3 LNP1 LRMDA LRRC39 LRRN4CL MAP2K2 MLANA NKX2-4 OCA2 PAX3 PDGFA PIP4K2A PKNOX2 PNMA3 PNMA6A PTDSS2 R3HCC1L RAB38 RAB3IL1 RADIL RASGRP3 RENBP RGS12 RGS20 RING1 RTTN SCARF2 SCN4B SERPINF1 SGCD SH3RF3 SLC12A4 SLC66A2 SLC6A17 SLC7A4 SLC7A8 SMO SORBS3 SOX1 SOX6 ST3GAL4 SYDE1 TBC1D16 TECPR2 TMEM200C TPGS1 TSPAN10 TSPAN4 TYRO3 TYRP1 VAT1 WDR81 ZNF517
